Source: Rummagene, which extracts columns of genes from supplementary tables. Genes are given as human symbols even where the study used another organism, and not in the table's order.

Genes (229): ABCA13, ABCA3, ABCB1, ALDH1L2, ALOX5AP, ALX4, AMT, ANKRD13B, ARNT2, ARRDC4, ASZ1, ATF6B, ATF7IP2, AURKC, B3GNT9, B4GALNT2, BCL6B, BMP2, C11orf65, C1QTNF7, C1orf50, CAPZB, CBR1, CCDC122, CCDC13, CCNO, CD40, CDH26, CDK5R2, CDO1, CECR2, CFAP92, CHCHD5, CHFR, CHL1, CHST11, COMMD10, CRYZ, CXCL6, CYBA, CYP11A1, CYP26C1, DDAH2, DDX43, DEF6, DIP2C, DKK1, DMRTA2, DOCK9, EHHADH, ELAPOR1, ELFN1, ENPP2, EPHA7, EPHX3, ERGIC1, EVX2, EXPH5, FAM124B, FAM24B, FAM89A, FBLN2, FGF3, FOXF1, FOXI3, GABBR1, GABRA3, GALR1, GATA2, GCLC, GFI1, GLIPR1L2, GNG12, GRB10, GREB1L, GRIA4, GRID2, GRIK2, GSDME, GSTO2, H4C12, H4C9, HECW2, HES5, HEXA, HEYL, HLTF, HOPX, HOXA3, HOXB4, HOXC10, HSD17B12, HSPA1A, IDI2, INSYN2A, IRF6, ITGAE, ITPRIPL1, JAKMIP1, KATNAL2, KCNC2, KCNIP2, KCNMB3, KCTD3, KIF5C, KLB, KLF14, KLRG2, KRTAP2-1, LMTK1, LPAR1, LRP12, LRRC4, LRRC47, LYL1, MACROD2, MAGI2, MAP3K6, MAST4, MCF2L, MED14, METRN, NAGS, NAPRT, NHLRC1, NKX3-2, NOTO, NPHP4, NUAK1, OLIG1, OSR2, OTX1, PACSIN1, PAX8, PAX9, PCDH8, PCDHA13, PCOLCE2, PDE7B, PES1, PISD, PLEC, PM20D1, PPFIA3, PROX1, PRR5L, PSD3, PTPRN2, PYCARD, RAB37, RARA, RBBP7, RGS7, RIN3, RING1, RNF152, RNF220, RNF39, RNH1, RUFY1, SACK1B, SALL3, SBNO2, SDK1, SEC14L4, SEZ6, SGK1, SHC1, SIX2, SLC16A11, SLC16A5, SLC16A9, SLC25A21, SLC25A34, SLC35F1, SLC38A10, SLC44A4, SLC6A20, SLFN12, SMURF1, SOCS2, SORBS2, SOX9, SPAG6, SPDYC, SPIB, SPON2, SREBF1, STK32C, STX8, SYNM, TAFA4, TENT5D, TFAP2A, TM4SF19, TNFRSF10C, TNFRSF25, TNK2, TP73, TRIM15, TRIM4, TRIM61, TRIP6, TSPAN2, TTC22, VARS2, WBP2NL, WDR86, WHR1, ZFP2, ZFP57, ZMAT4, ZNF300, ZNF415, ZNF461, ZNF470, ZNF511, ZNF549, ZNF562, ZNF568, ZNF582, ZNF585A, ZNF625, ZNF638, ZNF710, ZNF773, ZNF808, ZNF814, ZNF83
Column: peerj-09-10884-s006.xlsx-model_train-validation-test-MCB_Gene
Caption: the training set, 0.773 in the validation set, and 0.698 in the testing set (**Table S3**)  The association between MCB-based classifiers and DFS in the training, validation set and testing setThe ranking was based on the AUC results of MCB-based classifiers in the training, validation and testing sets  Click here for additional data file

Paper: PMC7894106
